Paper: PMC8206792
Gene lists read by software from the paper's tables and supplementary files (Rummagene). Names were converted to human gene symbols, whatever the organism studied; row order is not kept.

Column: Data_Sheet_1.docx-0-Gene
Caption: genes analyzed (92.0%) have the number of DNA methylation CpG sites less than 50 (**Supplementary Figure 1**)  Click here for additional data file
Genes (10): COL6A1 DCTPP1 FICD GIPC1 PCM1 PPIP5K2 PPM1A SNAI1 SPR VPS4B

Column: Data_Sheet_1.docx-0-Gene_1
Caption: genes analyzed (92.0%) have the number of DNA methylation CpG sites less than 50 (**Supplementary Figure 1**)  Click here for additional data file
Genes (11): COL6A1 CRYZL1 DCTPP1 FICD GIPC1 PCM1 PPM1A SNAI1 SPR SYDE1 VPS4B

Column: fgene-12-667877.nxml--Gene
Genes (22): AFG2B COL6A1 CRYZL1 DCTPP1 ESCO2 FICD GIPC1 IMMP1L MIGA1 NOAZFP OSTC PCM1 PPIP5K2 PPM1A SNAI1 SPR SYDE1 VPS4B YJEFN3 ZNF225 ZNF266 ZNF605
